Gene lists read by software from the paper's tables and supplementary files (Rummagene). Names were converted to human gene symbols, whatever the organism studied; row order is not kept.

Genes (5): ALK, BRAF, CD274, EGFR, KRAS
Column: jpm-11-01356.nxml--Biomarker
Caption: status of EGFR, ALK, KRAS, BRAF, PDL1. The dataset analysed includes 35,012 individuals, see **Table 1**  Status of biomarkers for the population cohort of NSCLC patients followed-up for the present studyALKEGFRKRASBRAFPDL1

Paper: PMC8709315
